Paper: PMC12720241
Source: Rummagene, which extracts columns of genes from supplementary tables. Genes are given as human symbols even where the study used another organism, and not in the table's order.

Column: jp5c06912.nxml-2-Unnamed_0
Genes (6): C4A, C7, C2, C6, C5, C3
